Source: Rummagene, which extracts columns of genes from supplementary tables. Genes are given as human symbols even where the study used another organism, and not in the table's order.

Genes (163): MEGF6 SERPING1 HSPB7 PRSS12 PTGDS PCDHGA6 MAP3K7CL CCND2 NIBAN1 KCNC4 LDOC1 ANTXR1 MXD4 EREG SLC22A17 VNN1 AKR1C2 LGALS3BP ID3 CEBPD GABARAPL1 EFNB1 GAA ID1 GSTA4 PARP9 IL20RB TMEM140 SCARB2 DDOST SMO MXRA8 IER2 ARHGEF25 APOL3 HEXA CRYAB CARD16 OLR1 JAM2 AGA WNT2B TFAP2A SYPL2 ARMC9 LTBP3 ICAM5 TNFRSF1A PNRC1 P2RX4 GDE1 CREG1 C1orf198 SIX2 MRC2 LRATD1 FAM43A ATP6AP1 HTR2B OSR2 PLBD1 MARVELD1 SEZ6L2 SLC44A2 ALPL SNRPN RSPH10B2 SGK3 UBE2L6 NLGN2 EEF1A1 HOXB13 B4GAT1 LUM GJA5 GNPDA1 IGFBP3 CYB561A3 PDK2 C1R GPR137B TSPAN3 CERCAM IGFBP5 HSD17B2 FZD4 TMEM59 HLA-E TSPYL2 TMEM98 SMG5 NCSTN F2RL2 CYB5R1 SQSTM1 ABCC1 MGP LAMP1 FKBP9 CRTAP METTL25B SH3PXD2B CUL7 TEKT4 HOXC12 STING1 TMEM176B IGFBP7 RAMP1 SAT1 TRO DNASE2 MFAP4 RPN2 SOX4 SULF1 ATP10D EXTL1 PRAC1 SLC9A9 C1S GDPD5 TPR PIGT GALNT5 MSC LRP10 QPRT FAM20A CERS4 RGCC TM6SF2 MT-ATP6 SLITRK1 HOXC10 AKR1C3 ASCC3 SH3BGRL2 SLC6A8 GAS1 MGARP H2AC6 DIRAS2 P4HA3 CYTL1 CTF1 ANGPTL2 CORIN TMEM198 VSIR PIK3IP1 DMPK SUCO RCAN2 FBXL19 EFEMP1 TXNIP RBM43 CFH WNT2 MKX PBXIP1 TMEM130
Column: aging-18-1-206371-s003.xlsx-YvsM_M-Supplementary_Table_3_Differentially_expressed_genes_DEGs_in_normal_human_dermal_fibroblasts_NHDFs_padj_0_05

Genes (160): FAM20A NCSTN RCAN2 KCNC4 ATP6AP1 AKR1C2 C1S CTF1 GDPD5 PRSS12 CEBPD RGCC TPR PARP9 SEZ6L2 TM6SF2 ID1 CYTL1 TMEM176B LRATD1 EREG EEF1A1 SOX4 QPRT ABCC1 MARVELD1 RPN2 MFAP4 FKBP9 CERS4 SIX2 B4GAT1 WNT2B ASCC3 IL20RB SMG5 SUCO JAM2 ANGPTL2 METTL25B H2AC6 FZD4 GJA5 IER2 PNRC1 HOXC10 EXTL1 UBE2L6 DMPK RBM43 PTGDS TXNIP TEKT4 SLC44A2 SH3BGRL2 MRC2 F2RL2 HOXB13 PIGT TMEM59 SH3PXD2B CUL7 SNRPN CYB5R1 OSR2 SMO PDK2 RAMP1 SYPL2 AGA MXRA8 LAMP1 RSPH10B2 FAM43A SLITRK1 ATP10D LUM CREG1 SULF1 HLA-E MGP TFAP2A PCDHGA6 HSPB7 SAT1 CARD16 MEGF6 EFEMP1 TNFRSF1A GNPDA1 GAS1 ID3 MSC PBXIP1 VSIR SERPING1 PRAC1 HSD17B2 ARMC9 TMEM98 GAA MAP3K7CL GSTA4 HTR2B APOL3 LTBP3 CYB561A3 SGK3 MGARP CRTAP IGFBP3 EFNB1 CFH TMEM130 DNASE2 C1orf198 LGALS3BP MXD4 HEXA ANTXR1 NIBAN1 CCND2 PIK3IP1 TSPYL2 SLC6A8 HOXC12 DDOST FBXL19 SLC9A9 SCARB2 ALPL AKR1C3 WNT2 CRYAB TMEM140 SLC22A17 OLR1 GALNT5 TMEM198 CORIN LRP10 C1R IGFBP7 SQSTM1 TRO ICAM5 GPR137B STING1 ARHGEF25 P2RX4 MKX P4HA3 IGFBP5 DIRAS2 NLGN2 GDE1 VNN1 LDOC1 CERCAM PLBD1
Column: aging-18-1-206371-s003.xlsx-YvsM_M-Unnamed_3

Genes (100): STXBP6 C11orf68 EIF5A CKS1B RRM2 RPL38 NANS PTTG1 CDC20 CCT7 PKMYT1 NME2 FABP5 TK1 CXCL8 DHDDS S100A3 HMGB2 HBA2 MCM7 NDUFAF2 EBNA1BP2 RNASEH2A TUBB2A ENO1 SMS TRB PLAU PNP LMNB2 CRIP2 PBDC1 TYMS NCAPH2 NRGN NOC2L TAAR1 PLAUR TUBB2B ANP32B CRABP2 RANBP1 CDKN3 PA2G4 UBE2C INMT MCM5 LY6K SFRP2 CCDC137 CLIC1 ILK FST GTF3C6 PTGS1 FEN1 APOBEC3B TGFBI TMSB15B NPTX2 TUBA1C DCTPP1 SNRPA1 SUMO2 NES PIMREG TFPI2 PLAC9 BIRC5 ALYREF MT2A KRT18 ADRB2 ITGA5 GINS2 BCL2L12 RPS21 CENPM SNRPC HNRNPM RPS3A SNRPB BOP1 FOXD1 ACOT7 EIF4A1 STIP1 DTYMK NOP16 HBA1 CHCHD2 PRELID1 TUBB COTL1 RPS18 UBE2S PLK1 CCNB1 TOMM40 XRCC6
Column: aging-18-1-206371-s003.xlsx-YvsM_M-Supplementary_Table_S3B

Genes (454): UTY PARD6G SNX18 C1orf54 H4C2 KCNF1 BMP2 CDH13 MRPL34 DDX10 LGALS9 FADS1 STC2 PRELP ALDH3A1 PPM1K COMP SGCE BTG1 TRIM21 KRT40 FMOD CKLF CPE HCFC1R1 MGAT5B ADAMTSL4 GRPEL1 HS6ST1 OAS2 EFHD1 COPS8 PARP9 CLIC2 CLEC11A GGTA1 KPRP TSPAN11 FZD1 PLAU CDKN2C TMEM35B DHX58 FANCL CCNB2 POSTN ICMT FAAP24 SULF2 SAP30 HP1BP3 IL17D SKA2 H4C6 PLPP3 TMEM123 CPPED1 PDE1C USP18 CXCL11 MTSS2 MPP4 PCGF5 SYT11 TBC1D2 PAPPA ALG1 HMGB2 RSAD2 GLOD4 PTN CDKN3 TPX2 CES3 TLR3 TNFRSF11B HMMR CES2 NAALADL1 H4C12 MSC APBB1IP GADD45A MLKL TM4SF1 TYSND1 ISM1 SNAP25 CENPH KCNJ6 ORC6 GRP PSAT1 SYT17 ARHGAP22 HSD3B7 OLFML2B SETDB2 IFI27 KCTD12 SLITRK1 PTTG1 RAB27B PIGN RPSA TOR1B CRIP2 COQ2 SLC6A17 PTGER1 NANOGNB SCPEP1 CTSH LACTB2 SELENOS IRX5 INHBA MRGPRF CEND1 KIF2C SPAG5 PHYH OASL CYP2J2 HOXD1 EPHX1 H4C15 PLXDC2 SHISA3 ECRG4 MFGE8 ENTPD1 GPNMB DUSP10 NCR3LG1 SNTA1 SPR ISG15 NETO1 RAB42 TMEM176A C1QL1 LNPEP H4C14 SALL1 NAAA CXCL8 PGGHG SLCO3A1 FAIM2 DTX4 BTG2 TEKT4 PLTP COLEC12 SFN SPRY2 RASGRF2 DTL FAM47E TMEM204 EPDR1 CALM2 COLEC10 CKB PDE1A SOD3 CD40 CMBL HAPLN1 IFIH1 UBE2L6 PARP12 FABP5 TFPI KCNMA1 GGH LSP1 TRIM25 MYO19 HOXD4 KRT7 CLU CCL5 IL13RA2 CMPK2 SP100 BMP4 CALCOCO2 SHFL FABP4 TMEM128 AK4 CDK1 CPZ TMEM176B OLFML1 LAP3 SLC25A28 PYGB NUSAP1 H4C9 RNASE4 EMC7 PTGS1 ID3 ZNF442 CEP95 BIRC5 FEZ1 FGF2 MAT2A PSMC3IP WNT9A S100A4 CAVIN2 IFITM10 SLC43A3 IFITM1 BST2 H4C5 CCNB1 APLP1 EPHX2 CRYAB TMBIM1 RIPOR3 SFRP2 LPL FST LAPTM5 GPR37 CIT NECAB2 SDC1 SERPINB2 PRC1 SECTM1 TIGAR FAM89A CD36 EMB ATP10A ABI3BP CDC6 TACC3 MC4R DHRS7 FZD8 TYMS TMEM106C H4C1 PBK LBX2 E2F1 TRIP13 PSMA3 BLVRB GAL3ST4 BATF2 CPT1C GPAT2 ALG2 UBE2T ELN OAS3 HAUS4 CHAC1 OAS1 SEC11C STMN3 IFIT5 RFX8 ADAMTS19 SUGCT STEAP1 B2M FBXO16 LRATD2 INSC MMP16 UBE2C ELFN1 ANKRD18B PAG1 PTPRU TWIST2 H4C11 POGLUT3 H4C8 CCDC184 KCNE4 NALF1 TEX30 CRYZ TCEA3 ZNFX1 IFIT2 SNX5 HS1BP3 ADRB2 TMEM9 C1orf115 C16orf89 PTGDR2 IGFBP7 C1QTNF2 MGST2 C1orf21 LRATD1 RRM2 SLC41A1 GPC6 ANXA1 PHLDA1 LPCAT2 TOR3A PCNA FOXQ1 CASP1 TUSC1 NDN IFI6 LGALS3BP HELZ2 VWCE TMT1A RDH10 GREM2 TSPAN15 SNCA CHRM2 CDH2 LHFPL6 GUSB KLF10 DUSP15 C1S ZNF224 CNRIP1 REC8 SOCS2 H4C16 TNFAIP2 PDE6B ZWINT ATP6V0E2 MALL CDCA3 H4C13 H4C4 PLK1 ACKR3 MLLT11 CCN3 SERPINE2 HPSE LDHA PHF19 TRIM22 SCD5 HES4 HAUS1 H2BC18 H2BC14 ETV7 CYSRT1 RNF170 ALDH3A2 DDX60L IGFBP3 PLAUR PDE2A PNP ARHGAP24 MMP3 CPQ MAMDC2 CDC20 H2AC7 HSPA2 CDC25B CYB561 RAB38 CFLAR HSPB7 E2F7 IFIT1 CKS1B RGS20 DPT RPA2 PROCR MTHFD2 HM13 STOM DDX60 TIPIN RPP25 KYNU NR1D1 SLC47A1 H4C3 LRR1 MX2 ITGBL1 PLBD1 CHPT1 RIGI STAT1 STK32B WDR87 GPR68 HSPB6 C11orf68 MX1 CIART CDC42EP2 ASPN OXER1 GNG11 TXNIP SLC52A1 HGF IFIT3 HERC5 TNFRSF10C CACNA1A SH2D4A TFPI2 SP110 IFI44 CRISPLD1 THBD PROCA1 CGREF1 IMPA2 RTN4RL1 TSPAN13 IRF7 APCDD1 RNF4 SLC7A11 EPSTI1 SRXN1 MMP1 HAAO MRPL32 CREG1 NDC80 HSPB8 EBF4 ADAM23 TRIM5
Column: aging-18-1-206371-s003.xlsx-MvsO_O-Supplementary_Table_S3C

Genes (453): TSPAN11 EMC7 NALF1 SDC1 CPT1C TEKT4 FAM89A CDKN3 TIPIN H4C9 KCNJ6 CDC42EP2 PHF19 COLEC12 IFI44 FABP4 LBX2 CHAC1 PCGF5 CES3 IRX5 TYMS NANOGNB ACKR3 OAS1 LHFPL6 FEZ1 SLC52A1 PTPRU ELFN1 CRYAB CMBL SNTA1 CIART FOXQ1 MMP3 FADS1 IFIT3 PDE6B HSPA2 KRT7 COQ2 LRATD1 HAAO CCN3 CCNB1 TRIM5 EPSTI1 CDH2 HSD3B7 ECRG4 KLF10 PROCA1 RNF170 PGGHG BATF2 SERPINE2 GREM2 CACNA1A SLC25A28 PARP12 PIGN C1orf21 TMEM204 SPR ANKRD18B LAP3 SEC11C IFIT5 HSPB7 MC4R SP110 POSTN GPNMB GPC6 RTN4RL1 CYP2J2 H4C3 H4C2 CALM2 TMEM123 TFPI GGH GGTA1 ZNF442 CREG1 ALG1 HES4 HOXD1 ADAM23 ADAMTSL4 CGREF1 H4C11 SFRP2 ATP10A PAG1 B2M DTL MLLT11 ADRB2 STAT1 KYNU SYT11 UBE2C RRM2 HS1BP3 ENTPD1 H4C6 GAL3ST4 FAM47E TSPAN13 PLTP HAUS1 SLC43A3 PBK FAAP24 DPT CD40 UTY ID3 CES2 ISG15 FANCL MPP4 TMEM176B CKLF GNG11 TACC3 PAPPA PHYH CDKN2C RIPOR3 ASPN ICMT CIT IFIT2 ZNF224 EPHX2 HELZ2 CDH13 COMP BLVRB TRIM22 LNPEP NDC80 SNAP25 CLEC11A TMEM35B SERPINB2 PLK1 RAB38 INSC RNASE4 COPS8 CXCL11 MAMDC2 CRYZ SUGCT DDX60 HCFC1R1 HOXD4 SCD5 STOM CALCOCO2 S100A4 TIGAR PTTG1 OAS3 MFGE8 TWIST2 IL17D HSPB8 KCNF1 SLC41A1 ZWINT MX1 TNFAIP2 ZNFX1 HMGB2 RPP25 NAAA HPSE USP18 C1QTNF2 NCR3LG1 SPRY2 TMBIM1 BMP4 TM4SF1 TNFRSF11B DDX10 H4C12 BST2 MLKL MGAT5B APCDD1 SLC47A1 FAIM2 CYB561 MMP1 STC2 CKB CPPED1 PDE1A OLFML1 PHLDA1 H4C1 TPX2 H4C4 TFPI2 CAVIN2 MRPL34 SCPEP1 CMPK2 STEAP1 RPA2 FGF2 IGFBP7 ELN OLFML2B CYSRT1 LSP1 EBF4 SFN TRIP13 STK32B CKS1B ISM1 SYT17 E2F1 CDK1 TMT1A CXCL8 OXER1 EPDR1 WNT9A SNX18 LDHA NDN LPCAT2 ALDH3A1 MYO19 PYGB TBC1D2 GLOD4 HMMR CEP95 H4C8 CDC6 MMP16 SH2D4A TOR1B RSAD2 NETO1 LAPTM5 TNFRSF10C CCL5 IFIT1 RAB27B ITGBL1 H4C16 CCDC184 HAUS4 SLC6A17 GRPEL1 RFX8 SLC7A11 FBXO16 GRP PLPP3 LGALS9 HS6ST1 PLBD1 MTHFD2 HERC5 UBE2L6 ARHGAP24 KCTD12 LACTB2 PSMC3IP PNP IFI6 PLXDC2 C1S E2F7 CHRM2 SRXN1 TMEM128 ANXA1 THBD CRISPLD1 SKA2 BTG2 KPRP TYSND1 OAS2 APLP1 CDC25B C1QL1 CDC20 WDR87 STMN3 MGST2 LGALS3BP CDCA3 RDH10 AK4 SELENOS LRR1 TCEA3 VWCE ARHGAP22 TEX30 KRT40 TXNIP BMP2 FZD8 PSMA3 TMEM176A GADD45A FMOD ATP6V0E2 MX2 CASP1 PSAT1 HP1BP3 BIRC5 MRGPRF RGS20 IFITM1 C1orf115 NAALADL1 KCNE4 HM13 CEND1 UBE2T SULF2 IRF7 SNCA PROCR ALDH3A2 EPHX1 POGLUT3 PTGER1 LPL PPM1K PTN PDE2A HAPLN1 NR1D1 CCNB2 ORC6 OASL CPZ FST SP100 SGCE SHISA3 H2BC14 MRPL32 APBB1IP PARP9 SALL1 DUSP15 SOD3 CTSH C1orf54 FZD1 GUSB FABP5 DTX4 SLCO3A1 PTGDR2 MALL PLAUR CHPT1 INHBA BTG1 TMEM106C SNX5 PRC1 SECTM1 GPR37 PDE1C IGFBP3 ETV7 DHX58 H2BC18 REC8 H4C13 DDX60L RIGI CPE CLU PTGS1 MTSS2 MAT2A CPQ IMPA2 KIF2C IL13RA2 RNF4 PCNA NUSAP1 RASGRF2 SLITRK1 GPR68 ABI3BP COLEC10 DUSP10 CFLAR SAP30 SPAG5 PRELP CLIC2 SETDB2 TMEM9 TLR3 CENPH MSC GPAT2 SOCS2 SHFL TOR3A TSPAN15 HSPB6 CRIP2 LRATD2 ALG2 H4C14 C11orf68 NECAB2 ADAMTS19 IFITM10 H4C5 H2AC7 DHRS7 EMB TRIM25 IFI27 PLAU C16orf89 EFHD1 HGF CNRIP1 KCNMA1 RAB42 TUSC1 PARD6G CD36 TRIM21 H4C15 IFIH1
Column: aging-18-1-206371-s003.xlsx-MvsO_O-Unnamed_3

Genes (342): CCDC28A HOXD12 CALM2 RTEL1 MOGS GNAI2 RPS18 GMDS CDC40 HOXD10 NELFE CALR RPSA SLC39A7 CKAP4 TAPBP TSPAN5 UQCRC1 QPCTL TMEM14B FAM229B MFAP2 SRF CCDC167 TUSC2 RPN1 OR7E24 CDA RPL21 ACTB ABRACL EEF1A1 RPL24 RGL2 MAP4 RGS2 RPS27 QARS1 RPS6 SEPTIN9 TP53 MRPL14 KLHDC3 MRPS18A RFTN1 NECTIN2 VPS52 SF3B5 ZNF703 EEF2 S100A16 NT5DC2 DYNLT1 MRPL18 RPS3A RPL22L1 EMC3 FAM234A CSRP1 MARVELD1 CLDN11 TRAM2 JUP SMIM29 TAGLN GALNT6 FUOM BACC1 ISY1 RPS28 GTF3C6 OAF FOXL2 PDCD2 ANXA2 SAT2 RPL10A FTL NFKBIE GAL PCSK7 RPS14 TUBB2A DRAM1 RPS7 BRK1 RPS2 EPHB4 MCRIP1 GPX4 POLR1C MEST PUF60 PTK7 RPS15A ACAD9 PIGS PSMD2 RPL22 GCAT SGSH RPS13 SNRPC ICAM2 RPL34 RWDD1 TTYH3 PLAT TMSB4X LMOD1 ZNF428 VASP TXNDC5 UBXN6 RPL19 GATA2 TFAP2A RPL37 BEND6 S100A6 C6orf89 RAB32 TCF21 HOXD13 STING1 HDAC2 SIDT2 LAMA2 SYNJ2 LY6G5B DTNBP1 TMEM158 RPL14 EMC10 HDDC2 ICAM1 PRAC1 EMILIN1 NES DUSP22 TPBG HCLS1 CLIC1 MEA1 KRT19 OAZ2 TBX5 RPL9 SUMF1 PRRC2A PEPD FKBP8 TUBB EIF3F KRT17 SERPINF1 PPP1R18 TTLL3 RPL35A RPL17 B4GALT7 NCLN SOCS1 IL27RA CAPZB RPL5 RHOA CHPF2 ECE1 COX7A2 RPL32 CD248 CAMK1 DBN1 ACTG2 C1QTNF9B MGAT4B FLOT2 SFRP1 VPS51 TMEM132A TPM2 HSP90AB1 CHCHD6 RPL27A CTXN1 FSCN1 SNX3 SLC39A4 MTCH1 TUBB2B NDUFAF3 MARCKSL1 DEXI TSPAN9 BAG6 SH3BGRL2 ARF5 P3H4 EIF4B RGCC LOXL3 ZNF318 PXDN IMPDH1 C1orf53 ACAA1 MYO1C LAMA5 TEAD3 GALNT2 TMEM44 EEF1G SEC13 RPS9 TLE5 SLC35B2 SMPD2 NEU1 ECI2 RPS20 TNFRSF19 RPL7 RPL18 ITGA5 RPL15 CCDC92 ZFAND3 RPL26 IGF2BP2 PPARD OAZ1 TMEM115 RPL4 NDUFB4 RAC2 RPL29 GAS6 PTGDS TCP1 PTX3 DIRAS3 FUCA2 SLC15A3 CUX1 RPL31 SLC20A1 CCL7 NHERF1 GLRX ACKR4 RPS23 SEC61A1 TSPYL1 ANO10 NECAP2 DNPH1 SFT2D1 ACTG1 LHPP FBLIM1 TOMM7 LYRM4 RPL37A EBI3 MAN1B1 CPA4 RSRC1 RAB7A ZYX IL17RC ITM2C PLOD1 THOC7 CLEC3B RPS3 SOX4 CORIN FLOT1 CNN2 VARS1 SEMA7A PTRHD1 MOXD1 TMEM14C RPS8 LASP1 RGN RDH5 AKT1S1 QPCT ACTRT3 EEF1B2 MYL9 NUDT3 PDLIM4 PDE9A COLGALT1 PSMG4 MAGED4 NISCH HHIPL1 DOK1 XG LOXL4 ZBTB22 KDELR1 RPL18A PCBP4 FYN RPS24 JAGN1 CDKN1A PRSS3 ATF6B MTHFD1L AGPAT1 CITED2 PPP1CA GTF2H5 SDC4 TRB UQCC2 YIPF3 MTMR14 ALPL BAK1 SPCS1 PDLIM7 RPS12 IL32 CUL7 MAGED4B PSMB1 ILRUN JUND SQSTM1 USP4 FTH1 HMGA1 SH3TC1 MOSPD3
Column: aging-18-1-206371-s003.xlsx-MvsO_O-Supplementary_Table_S3D

Genes (1697): IRF1 SAMD9 ACAA2 ADCY3 PIP4P2 BROX HSD17B11 TMCO4 BRF2 IGFBP2 ADAP2 PTEN PSMC6 MAT2A MCFD2 DTX3L MGAT5B MCOLN1 H2AC19 GINS1 NINJ1 COIL H2AC6 CASP8 MASP1 DHX58 MMD ACKR3 SLCO3A1 SARAF MT-ATP6 ANKRA2 PACC1 CCDC74B INSC IFIT2 CAD CRY2 CAPN7 PDPN LAP3 MEPCE SNAI2 NLRP1 CERS2 ALG2 HS1BP3 CDIPT RNF13 CGRRF1 NAB1 NPHP3 NT5M HOXD1 SELENOF SMO C11orf68 CYTL1 RECQL PRKAB2 NEDD4 ATP6V0E1 NR2C1 ZNF706 TPCN1 BET1 GBP1 SMAD4 METTL8 LIMK1 PPM1K PALMD CERS4 ELFN1 RUFY1 CEP112 BAG5 CLIP4 TSC22D1 TERF1 ARL1 ANTXR1 CLIC2 ZNF486 MRPS30 TBCK SULF1 STAT1 LRATD2 RPN2 DDB2 GTF2IRD2B NUDCD1 AHCYL1 MR1 GPR137B NAPG SLC38A11 IGFBP5 SECTM1 SPOCK1 CBR4 TM7SF3 NCOA6 GOLPH3L SLFN5 MTURN AKTIP STAMBPL1 MGP GBP2 PARP8 RNF112 AIDA GNG11 CERS6 UNC50 ARL8A GPHRB GGH C3orf80 PSIP1 C2orf69 ZNF331 COL15A1 TMEM245 IPO5 POGLUT1 ELK3 KLF9 LPAR6 THBS1 CDC14B FBXO3 MRGPRF UMAD1 TIMM10B ATP10A TRIM34 PCDHGA6 SLC52A1 ADGRA2 SEMA3A PTPRU SLC7A8 WEE1 SELENBP1 PLEKHH3 FAM241B CDO1 SERPINE2 TMEM9 EREG NALF1 EAPP MARF1 CPPED1 LIMCH1 SRSF11 MKLN1 SEMA3C H2BC4 TIGD1 KCNS3 BMP2K CYTH3 PDGFRA PIGH OSBPL1A HNMT SVIL FBXO8 PCGF1 H4C14 OXR1 CTSS SEC61A2 TLE4 ADAMTS10 KTI12 PLEKHB2 SCD5 CTSH SEPTIN10 FBLN7 OSR2 RAB31 TRIM23 TMEM216 RTN4RL1 BPGM RAB29 ZNF337 CLMP CTSC SCRN1 WNT9A REC8 C1orf52 TMEM119 CROT EMB HERPUD2 MARCHF6 RXRA CD27 CEBPB ITM2B MDK ENTPD1 ENPP2 PDZRN3 PCNA CASTOR2 MOK RBP1 ROR2 UTP14C VSTM2L DUSP15 APCDD1 GMPR DCLK2 WDR36 CYP2U1 SLC25A37 MCEE HDAC9 F11R CHSY3 VKORC1 INAFM2 TMEM198 ANXA3 BORCS7 TLR3 MESD LAMC1 EPB41L1 MKX HOXA13 ZNF91 KLF12 MALL NOMO2 NUDT21 ATP8B2 SAP30L IL20RB SNX7 EEIG1 SETDB2 GDE1 PLBD1 HSD17B2 OLFML2B TMEM204 FLT3LG USP38 C1QTNF2 GABBR2 NOL4L ITGA11 GOLM1 CYP1B1 MBIP RMDN2 WNT2 SHFL PIGT YAP1 APPBP2 GLS PIK3R1 KCTD9 PLPPR4 GEM MINPP1 MGARP DEPDC7 WWP1 CABYR TMEM106B ARSB TNFSF18 CPZ PARN DLAT EMC7 GBP3 ANGPTL2 H4C11 MAP4K5 CPXM1 PMS1 EPSTI1 ALDH3A1 MPP4 AOPEP MEF2A PAG1 HMG20A ZMPSTE24 WFDC1 TWSG1 TMEM98 CHPT1 EEPD1 GPBP1 NABP1 RAB11FIP2 BCAS2 COX11 FAM174A NAP1L3 TMEM127 PARP14 PAMR1 H2BC8 TMEM59 PAFAH1B2 SLC8A1 TMEM167A FAM171A2 RAB11FIP5 MAMDC2 SOCS5 SEC23B TBC1D2 ID1 STK38L RAB6C IFIT5 DNAI3 GDF6 AMACR AGA ARHGAP35 ETV7 TERF2 ZNF503 HSD3B7 KANSL2 NMRAL1 C11orf71 MMP1 HSPA9 FKBP9 PPP4R3A TOR1AIP1 PTGER1 EFEMP1 TM6SF2 KPRP H1-2 ID2 SELENOP SNX5 MSC GNG2 ZFAND2A TNS1 SFXN3 SMAD5 SEZ6L2 SLC46A1 CNP CLEC11A CWC22 TRIM60 TOR1B RIPOR3 SGCB OSBPL3 TRIM35 FAF2 MTMR6 TSPYL5 MCL1 DDX5 PIGK ATL3 IL1R1 PIGN LNPEP PAPSS1 CASP6 CEBPD C1orf198 ISCA1 RFX5 SLC39A6 RHEB SDC1 TMEM220 VRK2 FAM47E SLC71A1 NAAA NFIX APOE COG3 MRPL49 MANEAL CLXN COL14A1 COLEC10 OXER1 ASCC3 CASP7 THAP6 CALD1 ITGA4 POMT1 TMEM237 KLHL12 NDRG4 CDS2 LTBP1 TCP11L1 PTPN9 PAQR7 LACTB2 FBXO33 APOL3 PRPSAP2 PLSCR1 CLINT1 CTSL NFIL3 PTGFR B3GALNT1 PURA EPHX1 HEXIM1 BKGD LEPROTL1 FAM185A TCEA1 PLPP7 ELN CCL5 AK3 USP18 SLC30A1 NETO1 S100PBP MMP3 TMEM230 IDUA H4C3 GALNT16 SBDS RIGI SHISA3 ZNF264 IMPA2 ATP6V1G1 ARPIN PCDH9 RAB38 LIPC H4C16 KLF5 PSMD11 CHUK HM13 PABIR1 SLC46A3 LYSMD2 HELZ2 UBE2D1 CMAS KCNE4 F2R C5orf15 THBS3 LANCL1 DDIT3 CYB5D2 RRN3 UTY ASTN2 THAP5 TSN ASPN RAB1A BST2 IRF7 TMEM70 LBH UBAC2 SOD3 COMP IFITM1 EPHX2 CSNK2A1 TM2D3 TBC1D20 SRD5A3 TLK1 ENO3 SMC2 CAPS FAM20A MFGE8 WASHC2C RAB7B TM2D2 BIRC2 CHST14 CPT1A OSGEPL1 ECH1 BMP4 RIPK2 TMEM94 DTX4 PRELP MANBA RPP25 HP1BP3 F10 EBF4 MAP4K3 PSMG2 SAP30 TUBG2 SIAE PWWP2A DMPK SLC67A1 ZC2HC1A REEP5 AP3M1 AMY2B GANC PMP22 ACVR1 CLCA2 SYT1 NUP160 NT5C1B TSPAN13 TMEM128 PRRC1 UCHL1 DPY19L3 TMBIM4 PWWP2B PBX1 FKBP7 ACTR3B TXNDC15 IST1 ANK2 ELMOD2 ERAP1 RUSC2 ENC1 SHROOM3 RAP1B HSBP1L1 HSD17B4 DENND4B ERLEC1 SYPL1 PALM CAMLG NR2F1 CGREF1 FAIM2 SAMD9L CPT1C HOXC4 SP110 TRA2A SYTL2 GAS1 CPNE8 ATP6V0E2 NUCB2 TMEM54 SLC35F5 PLPP3 PTGES TK2 GALNT18 ICAM5 IFI27 HSPB8 GSKIP SUSD6 KCNAB2 RTP4 DUSP6 DIMT1 TMEM35B JKAMP NFATC3 PLEKHF1 CDIP1 TP53BP1 RHNO1 TMEM130 EVC ADAMTS7 KLF10 SEPTIN11 PVRIG PHYH SCAND1 FN1 GNPTG IFI35 STK39 UBQLN1 NPTX1 ABCC4 MOCOS GNPDA2 PLD6 FAM53B TRO SERPING1 ADAM15 CCDC82 AMFR UNC93B1 ARHGAP5 DACT3 PNPT1 HEXA PRICKLE1 TRAF5 CCDC188 ENOPH1 RANBP17 COG6 ERP44 CDH2 GGPS1 ZNF862 RNF19A LGALS9 TOB1 SYPL2 ATF3 SLC40A1 SMARCAD1 FZD1 CCPG1 CETN3 ATP10D MIA3 DCAF16 SCOC SLC71A2 SETD7 IER2 GALM DNAJB9 TNC CHST15 CASP1 PPP1CC GRIA1 GLT8D2 HOXD4 SAMD8 ZNF426 MATR3 PAWR FICD PUM1 ACOT4 ARL4D TFPI2 TEK H4C6 MTERF3 ACOT2 CEP95 GALNS MAP4K2 ARMH4 IFI30 CFAP251 FOXF1 VAMP3 TRIQK STK32B C16orf89 APOBEC3G SPCS2 HEATR1 PGAP2 DEAF1 TRIM4 PLAAT3 OLFM2 RCBTB1 CYSRT1 TRIM22 SRXN1 OAS2 CAVIN2 MEIS1 SLC9A9 NBPF12 CD40 TBK1 APH1B AKR1C1 NANOGNB MXRA8 ADO PRCP DAB1 TAX1BP1 VSTM4 LRRC40 TNFRSF10B TMEM107 HES4 TSPAN3 ANXA4 KCNS2 FUCA1 MLPH ZNF550 CXCL11 SLC7A11 ISM1 SPRY2 TCTN2 PLCD3 LRRC37B DNAJC12 IGFBP7 MTX2 LUM MOB1A BDH2 POLR3GL TRPM7 MACROH2A2 ASAH1 SNX18 TSNAX USP53 SLC47A1 KCNJ6 MRC2 SLF2 GFPT1 HGF IL17D TMEM106C ZNF397 ZNF442 HTT SLC35E3 BTG2 SPP1 CNPY4 TRAM1L1 CTF1 GCNT4 SUMF2 ALG5 GSR MEGF6 MLEC GPR37 MED19 MAPDA GASK1B N4BP1 MIS12 ERLIN2 TMEM176A IRX5 PARP9 PEX12 ANTXR2 GNS ATOH8 LPL DSTN GSTM4 RBMS1 EXT2 PIGV SGK3 SLC27A6 ERAP2 ATP2B1 PDE1A IKBIP DTNA ZNF410 TRIM45 CRTAP MGST1 TMED10 HPSE TMX4 NR1D1 FERMT1 PANK2 QPRT DNAJB6 RRAGC H4C8 ZCCHC4 PPIL3 TRIM52 VCPKMT AADAT GPC6 FBXW7 ZNF655 EBAG9 ITFG1 RBL2 MRFAP1L1 RNF145 VAMP4 LSP1 ATXN7L2 TMEM50A SDCBP THBD HAAO LMO7 ABITRAM CSRNP2 ZNF404 RSPH10B2 SEL1L EPS8 INHA ARRDC3 CLK1 HINT2 MYCBP2 THNSL2 RAD21 INHBB FGF2 POT1 VPS37A SLC35A3 TMEM178A UBE2Q1 MIMS2 OAS3 ZNF329 H4C4 JRKL CCDC90B MTDH ZSWIM8 PRXL2C SUGCT FSBP ZFP36L1 ID3 LTAP1 APH1A THRA MAN1C1 SCRN3 WSB1 GOLM2 EMX2 CACNA1A DHX33 SLC39A8 RNF19B HOXA11 TIMP2 MIA2 UVSSA PIERCE2 AHR ALG8 EFNA5 HOXA9 LTBP3 STON1 VPS41 MLLT11 ZNF521 C1R AEBP1 SULF2 AGGF1 CHST11 WBP1L ELF1 SGMS2 ATL1 TWF1 FANCL FAS PPFIA4 TGIF1 TMED5 EGR2 ALDH3B1 KLKB1 UNC5B ARF3 MPV17L HCFC1R1 H4C12 SLC16A4 NFAT5 PAXBP1 ACVR2A NCKAP5 LDAF1 SOWAHC AGTRAP H4C1 RBBP4 GIMAP2 UBE2L6 CD36 TUSC1 PNMA8B RETREG2 PIBF1 SCARB2 PEAK1 ZC3HAV1 PCYOX1 VNN1 CEPT1 WHRN USP40 ALCAM LAPTM4B ZNF160 RGS3 RHOT1 CEP295 RASGRF2 MAP1LC3B CREBL2 ZEB2 RNASE4 ZFP36L2 ARRDC2 DLC1 ARL15 ADORA1 MAP6 BBS1 PLTP LY75 SANBR PIK3IP1 H2AC18 TIGAR CES3 NFE2L1 ARMC1 CAV1 ERBIN SMG5 MAST4 GLOD4 SPIRE1 ISG15 ZNF532 B3GALNT2 SLC41A1 SEPTIN8 PBK RHBDD1 SYNDIG1L PROCR EFCAB14 SUCO NIBAN1 PCMTD1 FBXO32 PNMA8A ZFAND5 HOXC10 ZNF562 BPNT2 POGLUT2 TYSND1 HS6ST1 NOMO3 ABI3BP METTL25B CCN3 TMEM109 FEZ1 CLEC2B ADAR CYP2J2 LRIF1 BMPR2 EML2 TMEM185B SOCS2 B4GAT1 ICMT TSEN15 RELL1 DEPP1 IGFBP6 HSPB7 RHOD SIX1 ARL6IP1 WDR41 NCS1 IL13RA2 FBXO44 LAPTM5 SNAP25 PDE2A SLC25A46 CCDC71L ADSS1 SGCE WDR87 ANKH ABHD4 CALCOCO2 ADAM10 MAPK7 SSBP2 TNFRSF11B CYB5R1 PPM1B TNFSF13 GGTA1 PMEPA1 FZD8 CAMTA2 GDPD5 BLVRB TMCO1 ZDHHC13 EPHX4 SLC3A2 PLAA BBS4 TUT7 BLOC1S2 EDIL3 SLC22A17 RALGDS H2BC7 ARHGAP24 TEKT4 PDCD4 ECM1 C1S TRANK1 CBX4 TRIM21 GPR68 STC1 UBL3 CRIM1 SLC35G2 RRM2B COQ10A TMTC1 MGAT3 CMBL GCLM RNF114 HSPB2 EBLN1 SLC27A3 CPSF2 IVNS1ABP IFRD1 ROM1 SEPTIN7 GNAI1 TMEM135 H4C13 ZNF208 CERT1 PPM1A RAB18 RNF111 HSPH1 STC2 PGM5 HERC6 OAS1 PFKM SLC35E2B KYNU SWAP70 N4BP2L2 RSAD2 SUZ12 BOD1 SLC22A15 PCDH18 CYBRD1 RECK IRF2BP2 LHFPL6 MX2 BTBD10 ACBD5 STAT2 TAOK2 E2F7 MRPL35 FAXDC2 AZIN2 BMP2 PYURF ARL2BP ANKRD18B PAN2 H2BC18 ZBTB25 DENND5A NBR1 P4HA3 GPR180 PPP2R5C LEPR EML1 BOC SCPEP1 SERTAD2 CDKN2C ASB8 CPQ SLC66A3 IFI44 SLITRK1 RASSF2 ALG1 KLF11 PIP5K1A TSTD2 ANKRD42 CLU PGAP4 ZSCAN25 RFX8 SPR PPM1D CAV2 SERINC3 LRCH2 CDH6 LDB1 MRNIP ZNF229 SDHD KLHL21 RNF130 PGGHG H4C15 EPDR1 RAD17 DDX10 TMEM116 RNF31 H2BC6 TNFRSF14 SNRPN LRRC8D MICU1 DDX60 SLC23A2 PLXDC2 RTN3 FLRT2 MEX3B CHRM2 FZD2 MX1 CRYAB GADD45A H2BC12 PSMA1 TIA1 SALL1 TMEM51 C1RL RAMP1 LMAN1 PDK2 RIOK3 PAPPA SYT17 H2BC10 RNF170 OLR1 RNASEH1 UBLCP1 PCM1 PDE6B GORASP2 PDP1 NIPAL2 POLR2K CTSO MSL1 FAABTP PRTFDC1 PON2 FADS1 PDE1C FBXO27 TMEM35A UBE2H KLHDC9 ZNF841 UFM1 PRKAR1A FIBIN AKR1C2 OTUD7B STOM CCDC30 NHLRC3 ZMYM5 EFHD1 H2BC21 PKD2 SCUBE2 PCGF5 HSPA4L CDKN1B COX20 GAA C1QL1 WHAMM TTC3 MKRN1 PITPNM1 LAPTM4A RBM18 DYNC2LI1 TSPAN11 GTF2I FNDC4 IFITM10 VMP1 NMNAT1 C1orf115 TSPAN10 CIART PDPK1 FABP4 DGLUCY ANKRD10 OASL CDH13 CSAD KDSR GPNMB TMEM64 NVL HEATR6 SIRT3 TDRD7 TMEM68 LRRC20 FBXO6 BDNF SLC50A1 SOAT1 HEXB RUFY3 H2AC25 NAGLU SH3PXD2B IGFBP3 CRYZ GGT5 MSX2 IFT81 CEND1 SP100 ADCK2 PRR15 NCR3LG1 ADAM23 TBL2 KAZALD1 NR1D2 SNRK HNRNPUL2 COPS8 APLP2 H4C2 LMO4 ATAD1 TMEM129 CKB RAB28 B2M RAB3B CD46 SLC6A16 HECTD4 SFXN5 ARRDC4 ANK1 SNX33 SPACA9 DEPTOR ZNFX1 ZDHHC1 ABCD4 ADAMTSL4 PCCA YWHAQ FAM161B POSTN RAB14 COL8A2 CLIP1 ANXA1 APOL6 RAD23B SLC6A17 LPCAT3 PPP1R8 LPCAT2 RAB2B PARP10 DIRAS2 HAUS3 NMI RAB3GAP1 ODR4 CCDC9B GAL3ST4 REEP3 ITIH5 GRP TMEM33 CD58 ARSL LRIG3 OLFML1 CHPF CPE MORN4 NUFIP2 HERC5 FOXQ1 NIPAL3 PLD3 CFAP300 JAM2 CCDC184 LYNX1 HSD17B12 ZMAT3 ATOSA DDX60L DKK2 SGIP1 GUSB CCDC74A RIOX1 LRFN5 CHAC1 POFUT1 PHLDA1 BAIAP2L1 TMEM62 DPY19L4 TMEM140 TMEM167B NECAB2 GPAT2 AKR1E2 SLC25A28 ITGB3BP VPS37D GABARAPL1 CREB3L2 RBM43 NBN PAIP1 CNIH1 IRF2BPL PARD6G SEMA5A IFIH1 CCDC102B LRP12 CXCL8 ARAP1 ANGPT1 KCNC4 CYP51A1 BST1 CTSA CANX RFK OTUD1 APBB1IP C1orf54 STT3A KRR1 GPX8 PPP6C CDK13 GPR153 ZNF181 ZFP36 TVP23B BATF2 RND3 WAC CYB561 ENDOV CSF1 CREG1 USP34 GNA13 SMYD4 ZFC3H1 PRNP PPWD1 SSH1 FEM1C CES2 KLF4 AMIGO2 AUH CCDC180 MPHOSPH6 DDX24 NFE2L2 DOK4 ALDH3A2 TMEM248 APLP1 ZNF415 SPTLC1 THADA SLC1A1 PIGU PCDH7 FBXL19 QNG1 KCTD12 FBXO16 COLEC12 ADPRS STX16 RASA1 TRUB1 NSD3 YPEL5 TNFRSF10C LGMN SP3 NOCT CFAP68 SYT11 PTN CALHM2 TCEA3 POLI SLC44A2 TENT5A SAMHD1 SLC38A2 THAP8 SMARCA5 GSTM5 SESN2 IFIT1 TENT2 NUCB1 NDFIP1 TRAPPC8 NUP42 IRS2 PLAAT4 HBP1 HAPLN1 ZNF888 MED29 CKLF CCND2 F8 MSANTD4 TAFA5 FRMD6 ADAMTS19 MLKL BAG4 PIK3R3 TMEM176B EXTL2 SLC1A4 ASH2L TRPA1 LGALS3BP CASP4 COQ10B ARL4C SLFN11 COQ5 TM4SF1 SAMD14 TNFAIP2 MINDY3 IMPACT MGST2 LRATD1 VWCE PLIN2 PKD1 FAM187A TFPI SNCA SNX2 SPRY1 MYZAP TENT4B SOCS3 BIRC3 RNF103 SEC11C CTBS TRIM56 LIMK2 PYCR2 TSKU EIF2AK2 FAM167B CSDC2 SMG8 FAM43A TMEM123 TDRKH ERCC5 SLC29A3 LURAP1L STMN3 ABHD15 ENG TMBIM1 TMEM254 IFFO1 ZSCAN18 TMBIM6 IFIT3 SLC4A11 CDKN1C RDH10 PODNL1 EPC2 KCNMA1 BNIP2 PBX3 TGOLN2 GALNT5 NOVA1 TRAM1 FAM89A POGLUT3 RNF4 PDE4B RDH11 CRTC2 DENND10 RSRP1 ZNF514 PARP12 YTHDF3 RETSAT STEAP1 TRIM14 ETAA1 PLPP1 H4C9 DDRGK1 CXCL16 AMZ2 TRIB2 IFI16 DPT TOR3A SLC25A4 DERL1 SDC2 IFITM3 MMP10 MMP16 IGF1R ESF1 BTG1 SAV1 TCTN1 SMIM14 DDIT4 TMEM179B UNG PSAP SNX27 METTL14 TCTN3 TRIM25 FMOD F2RL2 DCN SQOR PTPN21 ITGBL1 AKAP10 H2BC14 SLC11A1 ACE TRIM5 SMAD7 SPART DSTYK ISOC1 ARHGEF12 TMEM209 TMEM9B MRPL34 CCDC149 RIT1 PIP4P1 SLC2A10 RAET1G GRN RNPEP MTSS2 BATF3 RPA2 KRCC1 THAP11 FANCI CIT RCAN3 SERPINB2 H4C5 ADH5 RAB27B AASDHPPT NCKAP1 GPD2 CIMAP3 KRT40 TXNIP CMPK2 SLC27A1 VDR VPS11 OSGIN2 C8orf48 TM9SF2 INHBA VEGFB CIBAR1 SS18 LIMA1 SMC5 IFI6 PRSS12 ZBTB1 ARMC10 LRRN4CL TSPAN15 SSPN TPP1 PJVK CC2D2A OCIAD1 SLC25A30 GREM2 ISCU CALM2 RHBDL1
Column: aging-18-1-206371-s003.xlsx-YvsO_O-Supplementary_Table_S3E

Paper: PMC13632856 (part 1 of 4)
